Source: Rummagene, which extracts columns of genes from supplementary tables. Genes are given as human symbols even where the study used another organism, and not in the table's order.

Genes (9): C12orf57, C2, C3, C4A, C5, C7, C9, PLAC8, SUPT20H
Column: 40001_2024_Article_2076.nxml-Table_1-Group

Paper: PMC11441255
